Gene lists read by software from the paper's tables and supplementary files (Rummagene). Names were converted to human gene symbols, whatever the organism studied; row order is not kept.

Genes (7): C12orf57, C2, C3, C4A, C5, C6, C9
Column: RA-014-D4RA00827H-s001.pdf-1-Atom

Genes (10): C12orf57, C2, C3, C4A, C5, C6, C7, C9, PLAC8, SUPT20H
Column: RA-014-D4RA00827H-s001.pdf-2-Atom

Paper: PMC11056775
